Source: Rummagene, which extracts columns of genes from supplementary tables. Genes are given as human symbols even where the study used another organism, and not in the table's order.

Genes (5): PPP1R10, MSH6, AVIL, TCEAL1, CDKN2D
Column: cancers-12-00700.nxml--FK18A
Caption: in the respective pathways taking copy number into account and key regulators were identified (**Table 2**)  Key regulators of selected pathwaysRegulatorRPS6KA2IGF1HIF1APRKAA2DDIT4STK11EIF4BPIK3CDPIK3R3VEGFC

Genes (19): ID1, MYL10, COL5A3, ID4, PDGFD, LAMA3, AMHR2, COMP, ITGA4, TNN, FYN, INHBA, TGFB2, PITX2, LAMA4, MYL11, LEFTY2, BMP4, FST
Column: cancers-12-00700.nxml--a_Focal_Adhesion

Genes (10): PIK3CD, PRKAA2, HIF1A, DDIT4, VEGFC, STK11, EIF4B, IGF1, PIK3R3, RPS6KA2
Column: cancers-12-00700.nxml--Unnamed_3

Paper: PMC7140059
